Paper: PMC3934139
Source: Rummagene, which extracts columns of genes from supplementary tables. Genes are given as human symbols even where the study used another organism, and not in the table's order.

Column: jrd-59-314.nxml--PCR_product
Caption: Sequence information and chromosomal coordinates for these CpG islands can be found in Suppl **Table 1**  Summary of the PCR products used and the number of Illumina reads aligned for each CpG island studiedBCORBMP7BSXCDC42BPBCDX2EBFFLT1GCN5HK2LHX4NDUFB11RRM1RUNX1T1WDR27Total:
Genes (14): BCOR, BMP7, BSX, CDC42BPB, CDX2, EBF1, FLT1, HK2, KAT2A, LHX4, NDUFB11, RRM1, RUNX1T1, WDR27
